Gene lists read by software from the paper's tables and supplementary files (Rummagene). Names were converted to human gene symbols, whatever the organism studied; row order is not kept.

Genes (9): AFM, AGTR1, ANGPTL3, CYP4A11, GLYAT, GSTA1, IL33R, PLG, SOSTDC1
Column: JCLA-36-e24709-s005.docx-1-Gene_symbol
Caption: longitudinal axis (Figure S2B). The most significant upregulated 10 genes were visualized in Table **S1**  Tables S1–S4  Click here for additional data file

Genes (14): BAZ1A, CHD3, COL1A1, CXXC1, DEK, DST, H6PD, HNRNPD, KMT2B, MACF1, NOC2L, PABPN1, SYNE1, UBTF
Column: JCLA-36-e24709-s005.docx-2-Hub_genes; JCLA-36-e24709-s005.docx-3-Hub_genes
Caption: longitudinal axis (Figure S2B). The most significant upregulated 10 genes were visualized in Table **S1**  Tables S1–S4  Click here for additional data file

Paper: PMC9701871
